Source: Rummagene, which extracts columns of genes from supplementary tables. Genes are given as human symbols even where the study used another organism, and not in the table's order.

Genes (9): ACLY, CIC, FAS, FOXM1, GNPTAB, GPD2, PC, PCK2, PDP1
Column: v1.xml-Table_1-Enzyme

Paper: PMC2885902
